Paper: PMC9272831
Gene lists read by software from the paper's tables and supplementary files (Rummagene). Names were converted to human gene symbols, whatever the organism studied; row order is not kept.

Column: KRNB_19_2096793.nxml--mRNA
Caption: The mechanisms by which GC-related mRNAs are regulated by m6A modification are summarized in **Table 2**  m6A-modified mRNAs in GCPKMYT1IGF1RYAP1USP14NanogSPHK2HK2C-JunCyclin D1FZD7MYCZMYM1HDGFARHGAP5CDCP1SEC62E2F3DDIT3BATF2PTEN
Genes (17): ARHGAP5 BATF2 CDCP1 DDIT3 E2F3 FZD7 HDGF HK2 IGF1R MYC PKMYT1 PTEN SEC62 SPHK2 USP14 YAP1 ZMYM1

Column: KRNB_19_2096793.nxml--m
Genes (8): ALKBH5 FTO IGF2BP2 METTL16 METTL3 VIRMA WTAP YTHDF1
